Source: Rummagene, which extracts columns of genes from supplementary tables. Genes are given as human symbols even where the study used another organism, and not in the table's order.

Genes (29): JAK3, MDM2, KIT, CTNNB1, AR, ERBB4, PTEN, PDGFRA, CDKN2B, ETV6, CDKN2A, MAP2K1, TP53, STK11, CRKL, KRAS, FGFR2, PIK3CA, BRAF, NFKBIA, RB1, MTOR, EGFR, CDK4, ATM, GNAS, SMARCB1, SYK, MET
Column: NIHMS531666-supplement-10.xlsx-Sheet1-Alteration_Overview
Caption: or resistance to FDA-approved therapies or therapies in clinical trials (Level D) (Fig. 4B, **Supplementary Table 8**)

Genes (120): ABL1, MITF, GNA11, MEN1, EPHA3, TSC1, ALK, TMPRSS2, CRKL, MPL, CCND3, FGFR2, JAK3, CCND1, MTOR, KIT, AR, MDM4, ATR, CCND2, CDH1, STK11, CDKN2B, CDKN1A, AKT3, ETV6, SMO, MLH1, XPO1, AKT2, GNAS, EPHA5, FGFR1, RB1, IDH1, NFKBIA, HRAS, FBXW7, ATM, VHL, KDR, PDGFRA, FGFR3, APC, SMAD2, ASXL1, PIK3CA, EZH2, CTNNB1, BRD2, NRAS, NTRK3, CCNE1, RUNX1, SYK, AKT1, DNMT3A, PTEN, MCL1, MAP2K4, AURKA, SMARCB1, NPM1, BRAF, KMT2A, MET, MAP2K2, TSC2, FLT3, KRAS, NOTCH2, NKX2-1, ERBB2, NOTCH1, PIK3R1, ETV4, CDK4, JAK2, ERBB4, ESR1, PTCH1, IGF1R, ETV1, MYC, ERBB3, TP53, ROS1, EWSR1, GNAQ, ETV5, NF1, NF2, CREBBP, BCL2, CDKN1B, BAP1, RARA, BRD3, MSH2, MDM2, BRCA2, SMARCA4, SMAD4, CDKN2A, DDR2, RAF1, ARAF, IDH2, RET, TET2, WT1, PDGFRB, EGFR, CDK6, CEBPA, MAP2K1, BRCA1, BRD4, MSH6, ERG
Column: NIHMS531666-supplement-7.xlsx-Supp_Table_3_Actionable_genes_r-Gene
Caption: tumor and adjacent normal tissue were available from matched FFPE (aged ≤ 5 years, **Supplementary Table 3**)

Paper: PMC4048335
